Paper: PMC9660067
Gene lists read by software from the paper's tables and supplementary files (Rummagene). Names were converted to human gene symbols, whatever the organism studied; row order is not kept.

Column: jgo-13-05-2485.nxml--TF
Caption: ELK1 were screened as candidate proteins for subsequent analysis according to the GEPIA database (**Table 3**)  Expression of TFs of HCC in GEPIA databaseCREB1GATA1ESR1ETS1ELK1
Genes (5): GATA1, ELK1, ESR1, CREB1, ETS1
